Paper: PMC4989499
Source: Rummagene, which extracts columns of genes from supplementary tables. Genes are given as human symbols even where the study used another organism, and not in the table's order.

Column: 13059_2016_1033_MOESM6_ESM.xlsx-Sheet1-GeneID
Genes (149): ADNP2, AKAP9, ARID2, ATRX, BAZ1B, BAZ2B, BLZF1, BPTF, BRCA2, BTBD1, CDK7, CDR2L, CNBP, CTBP1, CTNNB1, DNAJB6, DNMT1, DPF2, EDF1, EP300, FEM1A, FOXF1, FOXO3, GATA3, GMEB1, GREB1, GTF2A1, GTF2E1, GTF2I, GTF3C2, GTF3C5, HAND1, HCFC1, HMG20A, HMGA1, HMGA2, HMGB1, HMGB2, HMGB3, HMGN1, HMGN2, HNRNPAB, HOXB6, ID2, ID3, ILF3, KDM5A, KLF8, KLHL6, LARP1, LDB2, LEF1, MAZ, MGA, MID1, MIER1, MLX, MRPS5, MYBBP1A, MYSM1, NFE2L2, NFIB, NFKBIA, NME2, NOTCH2, NSD2, OTX2, PA2G4, PARN, PATZ1, PBRM1, PCM1, PFDN5, PHB1, PITX2, PLAGL2, POU2AF1, POU5F1, PREB, RAN, RCOR1, RCOR3, RNF13, RNF141, RNF4, RNF8, RYBP, SALL3, SALL4, SERTAD2, SF1, SHOX2, SKIL, SMAD2, SMARCA1, SMARCC2, SNAI2, SNAPC1, SND1, SNRPD1, SOX11, SOX4, SP100, SPEN, TAF1, TAF11, TCF12, TERF1, TFB2M, TFCP2, THAP5, THRAP3, TIAL1, TRIM28, TRIM35, TRIP4, TTF1, TUB, UBE2K, USF3, ZBED4, ZEB2, ZIC2, ZIC3, ZNF207, ZNF24, ZNF254, ZNF264, ZNF273, ZNF277, ZNF28, ZNF33B, ZNF37A, ZNF468, ZNF471, ZNF516, ZNF548, ZNF587, ZNF611, ZNF7, ZNF706, ZNF708, ZNF780A, ZNF791, ZNF84, ZNF85, ZNF91, ZNF93, ZYX

Column: 13059_2016_1033_MOESM5_ESM.xlsx-Additional_file_7_Table_S4_txt-GeneID
Genes (2129): AATF, ABT1, ACVR2A, ADNP, ADNP2, ADPGK, AEBP1, AEBP2, AFDN, AFF1, AFF2, AFF3, AFF4, AHCTF1, AHR, AHRR, AIP, AIRE, AKAP9, AKNA, ALX1, ALX3, ALX4, AMOT, ANKRD30A, ANP32A, APEX1, AR, ARC, ARGFX, ARID1A, ARID1B, ARID2, ARID3A, ARID3B, ARID3C, ARID4A, ARID4B, ARID5A, ARID5B, ARIH2, ARNT, ARNT2, ARX, ASCL1, ASCL2, ASCL3, ASCL4, ASH1L, ASH2L, ASPH, ATF1, ATF2, ATF3, ATF4, ATF5, ATF6, ATF6B, ATF7, ATF7IP, ATF7IP2, ATG4B, ATM, ATN1, ATOH1, ATOH7, ATOH8, ATRX, ATXN1, ATXN2, BACH1, BACH2, BAGE, BANP, BARHL1, BARHL2, BARX1, BARX2, BATF, BATF2, BATF3, BAZ1A, BAZ1B, BAZ2A, BAZ2B, BBX, BCL11A, BCL11B, BCL3, BCL6, BCL6B, BCLAF1, BHLHA15, BHLHA9, BHLHE22, BHLHE23, BHLHE40, BHLHE41, BLOC1S1, BLZF1, BMAL1, BMAL2, BMI1, BNC1, BNC2, BPTF, BRCA1, BRCA2, BRD1, BRD2, BRD3, BRD4, BRD7, BRD8, BRD9, BRDT, BRF1, BRPF1, BRPF3, BSX, BTAF1, BTBD1, BTBD2, BTBD3, BTBD6, BTF3, BTF3L4, BTG1, BTG2, BUD31, C19orf25, CAMK4, CAMTA1, CAMTA2, CAND1, CAND2, CARHSP1, CARM1, CASZ1, CBFA2T2, CBFA2T3, CBFB, CBL, CBX1, CBX2, CBX3, CBX4, CBX5, CBX6, CBX7, CBX8, CCDC102B, CCNE1, CCR4, CCT4, CD80, CD86, CDC5L, CDH1, CDH6, CDK12, CDK7, CDK8, CDKN2A, CDR2, CDR2L, CDX1, CDX2, CDX4, CEBPA, CEBPB, CEBPD, CEBPE, CEBPG, CEBPZ, CEP290, CHD1, CHD2, CHD4, CHD5, CHD6, CHURC1, CIC, CIITA, CIRSR, CITED1, CITED2, CIZ1, CLOCK, CNBP, CNOT2, CNOT3, CNOT4, CNOT7, CNOT8, COLQ, COPS2, COPS5, CORO1A, CREB1, CREB3, CREB3L1, CREB3L2, CREB3L3, CREB3L4, CREB5, CREBBP, CREBL2, CREBZF, CREG1, CREM, CRIP1, CRIP2, CROCC, CRX, CSDC2, CSDE1, CSRNP1, CSRNP2, CSRNP3, CSRP1, CSRP2, CSRP3, CTBP1, CTCF, CTCFL, CTNNB1, CUX1, CUX2, CXXC1, DACH1, DAXX, DBP, DBX1, DBX2, DCP1A, DDIT3, DDX20, DDX54, DEAF1, DEK, DENND4A, DEPDC7, DGCR6L, DIDO1, DLX1, DLX2, DLX3, DLX4, DLX5, DLX6, DMAP1, DMBX1, DMP1, DMRT1, DMRT2, DMRT3, DMRTA1, DMRTA2, DMRTB1, DMRTC1, DMRTC2, DMTF1, DNAJB6, DNAJC1, DNAJC2, DNM2, DNMT1, DNMT3L, DPF1, DPF2, DPF3, DPRX, DR1, DRAP1, DRGX, DTX2, DUX1, DUX3, DUX4, DUX5, DUXA, DYNC2I1, DYRK1B, E2F1, E2F2, E2F3, E2F4, E2F5, E2F6, E2F7, E2F8, E4F1, EAF2, EBF1, EBF2, EBF3, EBF4, ECD, ECSIT, EDF1, EED, EGLN1, EGLN2, EGR1, EGR2, EGR3, EGR4, EHF, ELAC1, ELF1, ELF2, ELF3, ELF4, ELF5, ELK1, ELK3, ELK4, ELL2, ELOC, EMX1, EMX2, EN1, EN2, ENC1, ENO1, EOMES, EP300, EP400, EPAS1, EPC1, ERCC2, ERCC3, ERCC8, ERF, ERG, ERGIC2, ESR1, ESR2, ESRRA, ESRRB, ESRRG, ESX1, ETS1, ETS2, ETV1, ETV2, ETV3, ETV3L, ETV4, ETV5, ETV6, ETV7, EVX1, EVX2, EWSR1, EYA1, EYA2, EYA3, EYA4, EZH1, EZH2, F2, FABP4, FAM20C, FEM1A, FERD3L, FEV, FEZF1, FEZF2, FHL1, FHL2, FHL5, FIGLA, FIZ1, FLI1, FMNL2, FOS, FOSB, FOSL1, FOSL2, FOXA1, FOXA2, FOXA3, FOXB1, FOXB2, FOXC1, FOXC2, FOXD1, FOXD2, FOXD3, FOXD4, FOXD4L1, FOXD4L3, FOXD4L4, FOXD4L5, FOXD4L6, FOXE1, FOXE3, FOXF1, FOXF2, FOXG1, FOXH1, FOXI1, FOXI2, FOXI3, FOXJ1, FOXJ2, FOXJ3, FOXK1, FOXK2, FOXL1, FOXL2, FOXM1, FOXN1, FOXN2, FOXN3, FOXN4, FOXO1, FOXO3, FOXO4, FOXO6, FOXP1, FOXP2, FOXP3, FOXP4, FOXQ1, FOXR1, FOXR2, FOXS1, FUBP1, FUBP3, GABPA, GABPB1, GABPB2, GAS7, GATA1, GATA2, GATA3, GATA4, GATA5, GATA6, GATAD1, GATAD2A, GATAD2B, GBX1, GBX2, GCM1, GCM2, GFI1, GFI1B, GLI1, GLI2, GLI3, GLI4, GLIS1, GLIS2, GLIS3, GMEB1, GMEB2, GREB1, GRHL1, GRHL2, GRHL3, GSC, GSC2, GSK3A, GSX1, GSX2, GTF2A1, GTF2A1L, GTF2A2, GTF2B, GTF2E1, GTF2E2, GTF2F1, GTF2F2, GTF2H1, GTF2H2, GTF2H2C, GTF2H3, GTF2H4, GTF2H5, GTF2I, GTF2IRD1, GTF2IRD2, GTF2IRD2B, GTF3A, GTF3C1, GTF3C2, GTF3C3, GTF3C4, GTF3C5, GTF3C6, GZF1, HAND1, HAND2, HBP1, HCFC1, HCFC2, HCLS1, HDAC1, HDAC10, HDAC2, HDAC4, HDAC5, HDAC6, HDAC8, HDAC9, HDX, HELT, HES1, HES2, HES3, HES4, HES5, HES6, HES7, HESX1, HEXIM1, HEXIM2, HEY1, HEY2, HEYL, HHEX, HIC1, HIC2, HIF1A, HIF3A, HINFP, HIPK2, HIRA, HIVEP1, HIVEP2, HIVEP3, HLF, HLTF, HLX, HMBOX1, HMG20A, HMG20B, HMGA1, HMGA2, HMGB1, HMGB2, HMGB3, HMGN1, HMGN2, HMGXB3, HMGXB4, HMX1, HMX2, HMX3, HNF1A, HNF1B, HNF4A, HNF4G, HNRNPAB, HNRNPD, HOMEZ, HOPX, HOXA1, HOXA10, HOXA11, HOXA13, HOXA2, HOXA3, HOXA4, HOXA5, HOXA6, HOXA7, HOXA9, HOXB1, HOXB13, HOXB2, HOXB3, HOXB4, HOXB5, HOXB6, HOXB7, HOXB8, HOXB9, HOXC10, HOXC11, HOXC12, HOXC13, HOXC4, HOXC5, HOXC6, HOXC8, HOXC9, HOXD1, HOXD10, HOXD11, HOXD12, HOXD13, HOXD3, HOXD4, HOXD8, HOXD9, HPCA, HPCAL1, HR, HSBP1, HSF1, HSF2, HSF2BP, HSF4, HSF5, HSFX1, HSFX2, HSFY1, HSFY2, HTATIP2, HTATSF1, ID1, ID2, ID3, ID4, IER2, IFI16, IFT172, IGHMBP2, IKBKB, IKZF1, IKZF2, IKZF3, IKZF4, IKZF5, IL31RA, ILF2, ILF3, ILK, ING2, INSM1, INSM2, INTS4, IRAK1, IRF1, IRF2, IRF3, IRF4, IRF5, IRF6, IRF7, IRF8, IRF9, IRX1, IRX2, IRX3, IRX4, IRX5, IRX6, ISL1, ISL2, ISX, IVNS1ABP, JARID2, JDP2, JMJD1C, JMJD4, JUN, JUNB, JUND, KBTBD7, KCNH8, KCNIP1, KCNIP2, KCNIP3, KCNIP4, KDM4A, KDM5A, KDM5B, KDM5C, KDM5D, KEAP1, KHDRBS1, KIAA0040, KLF1, KLF10, KLF11, KLF12, KLF13, KLF14, KLF15, KLF16, KLF17, KLF2, KLF3, KLF4, KLF5, KLF6, KLF7, KLF8, KLF9, KLHL1, KLHL12, KLHL13, KLHL14, KLHL21, KLHL25, KLHL26, KLHL4, KLHL5, KLHL6, KLHL8, KMT5B, L3MBTL1, L3MBTL2, L3MBTL3, L3MBTL4, LARP1, LAS1L, LBX1, LBX2, LCOR, LCORL, LDB1, LDB2, LDOC1, LEF1, LEUTX, LHX1, LHX2, LHX3, LHX4, LHX5, LHX6, LHX8, LHX9, LIMA1, LIN28A, LIN28B, LITAF, LMO1, LMO2, LMO3, LMO4, LMO7, LMX1A, LMX1B, LRCH4, LRRC14, LRRFIP1, LSR, LYL1, LZTFL1, LZTR1, LZTS1, MAF, MAFA, MAFB, MAFF, MAFG, MAFK, MAML3, MANSC1, MAP3K8, MAPK8IP1, MAX, MAZ, MBD1, MBD2, MBD3, MBD4, MBTPS1, MBTPS2, MECOM, MECP2, MED12, MED21, MED24, MED30, MED31, MED4, MED6, MEF2A, MEF2B, MEF2C, MEF2D, MEFV, MEIS1, MEIS2, MEIS3, MEOX1, MEOX2, MESP1, MESP2, METTL3, MGA, MID1, MID2, MIER1, MIER3, MITF, MIXL1, MKX, MLLT1, MLLT10, MLLT3, MLLT6, MLX, MLXIP, MLXIPL, MNAT1, MNDA, MNT, MNX1, MORF4L1, MORF4L2, MPP4, MRPL28, MRPS5, MRTFB, MSC, MSGN1, MSL3, MSRB2, MSX1, MSX2, MTA1, MTA2, MTA3, MTF1, MTF2, MXD1, MXD3, MXD4, MXI1, MYB, MYBBP1A, MYBL1, MYBL2, MYC, MYCBP, MYCN, MYEF2, MYF5, MYF6, MYNN, MYOD1, MYOG, MYPOP, MYSM1, MYT1, MYT1L, MZF1, NAB1, NAB2, NANOG, NANOGP8, NAT14, NCALD, NCOA1, NCOA2, NCOA3, NCOA4, NCOA6, NCOR1, NCOR2, NEUROD1, NEUROD2, NEUROD4, NEUROD6, NEUROG1, NEUROG2, NEUROG3, NFAT5, NFATC1, NFATC2, NFATC3, NFATC4, NFE2, NFE2L1, NFE2L2, NFE2L3, NFIA, NFIB, NFIC, NFIL3, NFIX, NFKB1, NFKB2, NFKBIA, NFKBIB, NFKBIE, NFKBIL1, NFRKB, NFX1, NFXL1, NFYA, NFYB, NFYC, NHLH1, NHLH2, NKRF, NKX1-1, NKX1-2, NKX2-1, NKX2-2, NKX2-3, NKX2-4, NKX2-5, NKX2-6, NKX2-8, NKX3-1, NKX3-2, NKX6-1, NKX6-2, NKX6-3, NME1-NME2, NME2, NMI, NMRAL1, NOBOX, NOCT, NOTCH1, NOTCH2, NOTO, NPAS1, NPAS2, NPAS3, NPAS4, NPAT, NPM1, NR0B1, NR0B2, NR1D1, NR1D2, NR1H2, NR1H3, NR1H4, NR1I2, NR1I3, NR2C1, NR2C2, NR2E1, NR2E3, NR2F1, NR2F2, NR2F6, NR3C1, NR3C2, NR4A1, NR4A2, NR4A3, NR5A1, NR5A2, NR6A1, NRF1, NRIP1, NRK, NRL, NSD1, NSD2, NT5C, NUFIP2, OLIG1, OLIG2, OLIG3, ONECUT1, ONECUT2, ONECUT3, OPA1, OPTN, OSR1, OSR2, OTP, OTX1, OTX2, OVOL1, OVOL2, OVOL3, PA2G4, PACS2, PARN, PATZ1, PAWR, PAX1, PAX2, PAX3, PAX4, PAX5, PAX6, PAX7, PAX8, PAX9, PAXIP1, PBRM1, PBX1, PBX2, PBX3, PBX4, PBXIP1, PCGF2, PCGF3, PCGF6, PCM1, PDCD6, PDLIM5, PDX1, PEG3, PER1, PER2, PER3, PFDN1, PFDN5, PGBD1, PGBD3, PGR, PHB1, PHC1, PHF1, PHF12, PHF2, PHF21A, PHF3, PHF5A, PHOX2A, PHOX2B, PHTF1, PHTF2, PIAS1, PIAS2, PIAS3, PIAS4, PIGF, PINX1, PIR, PITX1, PITX2, PITX3, PKNOX1, PKNOX2, PLAG1, PLAGL1, PLAGL2, PLRG1, PMF1, PMFBP1, PML, PMS1, PNLDC1, POLR1H, POLR2I, POU1F1, POU2AF1, POU2F1, POU2F2, POU2F3, POU3F1, POU3F2, POU3F3, POU3F4, POU4F1, POU4F2, POU4F3, POU5F1, POU5F1B, POU5F2, POU6F1, POU6F2, PPARA, PPARD, PPARG, PPARGC1A, PPARGC1B, PPP1R13L, PPP1R3E, PRDM1, PRDM10, PRDM11, PRDM12, PRDM13, PRDM14, PRDM15, PRDM16, PRDM2, PRDM4, PRDM5, PRDM6, PRDM7, PRDM8, PRDM9, PREB, PROP1, PROX1, PROX2, PRR7, PRRX1, PRRX2, PSIP1, PSMC2, PSMC3, PSMC5, PSMG4, PTF1A, PTTG1, PTTG1IP, PURA, PURB, RAC3, RAN, RARA, RARB, RARG, RASSF7, RAX, RAX2, RB1, RBAK, RBBP5, RBBP9, RBL1, RBL2, RBP1, RBPJ, RBPJL, RCAN1, RCOR1, RCOR2, RCOR3, REL, RELA, RELB, REPIN1, RERE, REST, REV3L, REXO4, RFPL3, RFX1, RFX2, RFX3, RFX4, RFX5, RFX6, RFX7, RFX8, RFXANK, RFXAP, RHOXF1, RHOXF2, RHOXF2B, RIMS3, RIN3, RING1, RLF, RNF10, RNF113A, RNF113B, RNF13, RNF135, RNF138, RNF14, RNF141, RNF2, RNF20, RNF24, RNF31, RNF4, RNF41, RNF8, ROR1, RORA, RORB, RORC, RREB1, RRN3, RSF1, RTRAF, RUFY3, RUNX1, RUNX1T1, RUNX2, RUNX3, RXRA, RXRB, RXRG, RYBP, SAFB, SALL1, SALL2, SALL3, SALL4, SAMD4B, SAP18, SAP30, SAP30BP, SART3, SATB1, SATB2, SBNO2, SCAND1, SCMH1, SCML1, SCML2, SCML4, SCRT1, SCRT2, SEBOX, SEC14L2, SERTAD1, SERTAD2, SERTAD3, SETBP1, SETD1A, SETD1B, SETD4, SETDB1, SETDB2, SF1, SHOX, SHOX2, SIAH1, SIAH2, SIM1, SIM2, SIN3B, SIX1, SIX2, SIX3, SIX4, SIX5, SIX6, SKIL, SLC26A3, SLC2A4RG, SLC30A9, SLC33A2, SMAD1, SMAD2, SMAD3, SMAD4, SMAD5, SMAD6, SMAD7, SMAD9, SMARCA1, SMARCA2, SMARCA4, SMARCA5, SMARCAD1, SMARCAL1, SMARCB1, SMARCC1, SMARCC2, SMARCD1, SMARCD2, SMARCE1, SMYD5, SNAI1, SNAI2, SNAI3, SNAPC1, SNAPC2, SNAPC4, SNAPC5, SND1, SNF8, SNRPD1, SNW1, SOHLH1, SOHLH2, SOX1, SOX10, SOX11, SOX12, SOX13, SOX14, SOX15, SOX17, SOX18, SOX2, SOX21, SOX3, SOX30, SOX4, SOX5, SOX6, SOX7, SOX8, SOX9, SP1, SP100, SP110, SP140, SP140L, SP2, SP3, SP4, SP5, SP6, SP7, SP8, SP9, SPDEF, SPEN, SPI1, SPIB, SPIC, SPZ1, SRA1, SRCAP, SREBF1, SREBF2, SRF, SRXN1, SRY, SSRP1, SSX1, SSX2, SSX3, SSX4, SSX5, ST18, STAT1, STAT2, STAT3, STAT4, STAT5A, STAT5B, STAT6, STON1-GTF2A1L, SUB1, SUFU, SUPT16H, SUPT3H, SUPT4H1, SUPT5H, SUPT6H, SUV39H1, TADA2A, TADA2B, TADA3, TAF1, TAF10, TAF11, TAF12, TAF13, TAF15, TAF1A, TAF1B, TAF1C, TAF1L, TAF2, TAF3, TAF4, TAF4B, TAF5, TAF5L, TAF6, TAF6L, TAF7, TAF7L, TAF8, TAF9, TAL1, TAL2, TARDBP, TAS1R1, TBC1D10B, TBL1Y, TBP, TBPL1, TBPL2, TBR1, TBX1, TBX10, TBX15, TBX18, TBX19, TBX2, TBX20, TBX21, TBX22, TBX3, TBX4, TBX5, TBX6, TBXT, TCEA1, TCEA2, TCEA3, TCEAL1, TCEAL9, TCERG1, TCF12, TCF15, TCF19, TCF20, TCF21, TCF23, TCF24, TCF25, TCF3, TCF4, TCF7, TCF7L1, TCF7L2, TCFL5, TEAD1, TEAD2, TEAD3, TEAD4, TEF, TERB1, TERF1, TERF2, TFAM, TFAP2A, TFAP2B, TFAP2C, TFAP2D, TFAP2E, TFAP4, TFB1M, TFB2M, TFCP2, TFCP2L1, TFDP1, TFDP2, TFDP3, TFE3, TFEB, TFEC, TGFB1, TGFB1I1, TGIF1, TGIF2, TGIF2LX, TGIF2LY, THAP1, THAP10, THAP11, THAP12, THAP2, THAP3, THAP4, THAP5, THAP6, THAP7, THAP8, THAP9, THRA, THRAP3, THRB, TIAL1, TIMELESS, TLX1, TLX2, TLX3, TMEM121B, TMF1, TNRC6A, TOE1, TOX, TOX2, TOX3, TOX4, TP53, TP53BP1, TP53BP2, TP53I13, TP63, TP73, TPRX1, TRERF1, TRIB3, TRIM10, TRIM14, TRIM15, TRIM16, TRIM17, TRIM21, TRIM22, TRIM24, TRIM25, TRIM26, TRIM28, TRIM29, TRIM3, TRIM31, TRIM32, TRIM33, TRIM34, TRIM35, TRIM39, TRIM4, TRIM40, TRIM41, TRIM47, TRIM48, TRIM49, TRIM5, TRIM52, TRIM56, TRIM58, TRIM62, TRIM65, TRIM66, TRIM68, TRIM72, TRIM8, TRIM9, TRIOBP, TRIP10, TRIP11, TRIP13, TRIP4, TRIP6, TRMT1, TRPS1, TSC22D1, TSC22D2, TSC22D3, TSC22D4, TSG101, TSHZ1, TSHZ2, TSHZ3, TTF1, TTLL4, TTLL5, TUB, TULP1, TULP2, TULP3, TULP4, TWIST1, TWIST2, UBE2K, UBE2V1, UBN1, UBP1, UBTF, UBTFL1, UHRF1, UHRF2, ULK2, UNCX, USF1, USF2, USF3, UTF1, VAV1, VAX1, VAX2, VDR, VENTX, VEZF1, VGLL1, VPS72, VSX1, VSX2, WIZ, WT1, WWTR1, XBP1, YAF2, YAP1, YBX1, YBX2, YEATS4, YWHAH, YY1, YY2, ZAR1, ZBED1, ZBED2, ZBED3, ZBED4, ZBTB1, ZBTB10, ZBTB11, ZBTB12, ZBTB16, ZBTB17, ZBTB2, ZBTB20, ZBTB22, ZBTB24, ZBTB25, ZBTB26, ZBTB3, ZBTB32, ZBTB33, ZBTB34, ZBTB35, ZBTB37, ZBTB38, ZBTB39, ZBTB4, ZBTB40, ZBTB41, ZBTB42, ZBTB43, ZBTB44, ZBTB45, ZBTB46, ZBTB47, ZBTB48, ZBTB49, ZBTB6, ZBTB7A, ZBTB7B, ZBTB7C, ZBTB8A, ZC3H8, ZDHHC1, ZDHHC17, ZEB1, ZEB2, ZFAND3, ZFAT, ZFHX2, ZFHX3, ZFHX4, ZFP1, ZFP14, ZFP2, ZFP28, ZFP3, ZFP30, ZFP36, ZFP36L1, ZFP36L2, ZFP37, ZFP41, ZFP42, ZFP57, ZFP62, ZFP64, ZFP82, ZFP90, ZFP91, ZFPL1, ZFPM1, ZFPM2, ZFR, ZFTA, ZFX, ZFY, ZGLP1, ZGPAT, ZHX1, ZHX2, ZHX3, ZIC1, ZIC2, ZIC3, ZIC4, ZIC5, ZIK1, ZIM2, ZIM3, ZKSCAN1, ZKSCAN2, ZKSCAN3, ZKSCAN4, ZKSCAN5, ZMIZ1, ZMIZ2, ZMYM3, ZMYM4, ZMYM6, ZMYND11, ZNF100, ZNF101, ZNF107, ZNF114, ZNF117, ZNF12, ZNF121, ZNF124, ZNF132, ZNF133, ZNF134, ZNF135, ZNF136, ZNF138, ZNF14, ZNF140, ZNF141, ZNF142, ZNF143, ZNF146, ZNF148, ZNF154, ZNF155, ZNF157, ZNF16, ZNF160, ZNF165, ZNF169, ZNF17, ZNF174, ZNF175, ZNF177, ZNF18, ZNF180, ZNF181, ZNF182, ZNF184, ZNF185, ZNF189, ZNF19, ZNF195, ZNF197, ZNF2, ZNF20, ZNF200, ZNF202, ZNF205, ZNF207, ZNF208, ZNF211, ZNF212, ZNF213, ZNF214, ZNF215, ZNF217, ZNF219, ZNF22, ZNF221, ZNF222, ZNF223, ZNF224, ZNF225, ZNF226, ZNF227, ZNF229, ZNF23, ZNF230, ZNF232, ZNF233, ZNF234, ZNF235, ZNF236, ZNF239, ZNF24, ZNF248, ZNF25, ZNF250, ZNF251, ZNF253, ZNF254, ZNF256, ZNF257, ZNF26, ZNF263, ZNF264, ZNF266, ZNF267, ZNF268, ZNF273, ZNF274, ZNF275, ZNF276, ZNF277, ZNF28, ZNF280D, ZNF281, ZNF282, ZNF283, ZNF284, ZNF285, ZNF286A, ZNF287, ZNF292, ZNF296, ZNF3, ZNF30, ZNF300, ZNF302, ZNF304, ZNF311, ZNF317, ZNF318, ZNF319, ZNF32, ZNF320, ZNF324, ZNF324B, ZNF329, ZNF331, ZNF333, ZNF334, ZNF335, ZNF337, ZNF33A, ZNF33B, ZNF34, ZNF341, ZNF343, ZNF345, ZNF347, ZNF35, ZNF350, ZNF354A, ZNF354B, ZNF354C, ZNF358, ZNF362, ZNF366, ZNF367, ZNF37A, ZNF382, ZNF383, ZNF384, ZNF391, ZNF394, ZNF395, ZNF396, ZNF397, ZNF398, ZNF407, ZNF408, ZNF41, ZNF410, ZNF414, ZNF415, ZNF416, ZNF417, ZNF418, ZNF419, ZNF420, ZNF423, ZNF425, ZNF426, ZNF429, ZNF43, ZNF430, ZNF431, ZNF432, ZNF433, ZNF436, ZNF439, ZNF44, ZNF440, ZNF441, ZNF442, ZNF443, ZNF444, ZNF445, ZNF446, ZNF449, ZNF45, ZNF451, ZNF454, ZNF460, ZNF461, ZNF467, ZNF468, ZNF469, ZNF470, ZNF471, ZNF473, ZNF479, ZNF48, ZNF480, ZNF483, ZNF484, ZNF485, ZNF486, ZNF488, ZNF490, ZNF491, ZNF492, ZNF493, ZNF496, ZNF497, ZNF500, ZNF501, ZNF502, ZNF503, ZNF506, ZNF507, ZNF510, ZNF512, ZNF512B, ZNF513, ZNF514, ZNF516, ZNF517, ZNF519, ZNF521, ZNF524, ZNF526, ZNF527, ZNF528, ZNF529, ZNF530, ZNF532, ZNF534, ZNF536, ZNF540, ZNF541, ZNF543, ZNF544, ZNF546, ZNF547, ZNF548, ZNF549, ZNF550, ZNF551, ZNF552, ZNF554, ZNF555, ZNF556, ZNF557, ZNF558, ZNF559, ZNF560, ZNF561, ZNF562, ZNF563, ZNF564, ZNF565, ZNF566, ZNF567, ZNF568, ZNF569, ZNF57, ZNF570, ZNF571, ZNF572, ZNF573, ZNF574, ZNF575, ZNF576, ZNF577, ZNF579, ZNF580, ZNF581, ZNF582, ZNF583, ZNF584, ZNF585A, ZNF585B, ZNF586, ZNF587, ZNF589, ZNF592, ZNF593, ZNF594, ZNF596, ZNF597, ZNF599, ZNF600, ZNF605, ZNF606, ZNF607, ZNF610, ZNF611, ZNF613, ZNF614, ZNF615, ZNF616, ZNF619, ZNF620, ZNF621, ZNF623, ZNF624, ZNF625, ZNF626, ZNF627, ZNF628, ZNF629, ZNF630, ZNF639, ZNF641, ZNF644, ZNF646, ZNF648, ZNF649, ZNF652, ZNF653, ZNF655, ZNF658, ZNF660, ZNF662, ZNF664, ZNF665, ZNF667, ZNF668, ZNF669, ZNF670, ZNF671, ZNF672, ZNF674, ZNF675, ZNF676, ZNF677, ZNF678, ZNF679, ZNF680, ZNF681, ZNF682, ZNF683, ZNF684, ZNF687, ZNF688, ZNF689, ZNF69, ZNF691, ZNF692, ZNF695, ZNF696, ZNF697, ZNF699, ZNF7, ZNF70, ZNF700, ZNF701, ZNF703, ZNF705A, ZNF705D, ZNF705G, ZNF706, ZNF707, ZNF708, ZNF709, ZNF71, ZNF710, ZNF711, ZNF713, ZNF714, ZNF716, ZNF717, ZNF732, ZNF736, ZNF737, ZNF74, ZNF740, ZNF746, ZNF749, ZNF75A, ZNF75D, ZNF76, ZNF763, ZNF764, ZNF765, ZNF766, ZNF768, ZNF77, ZNF770, ZNF771, ZNF772, ZNF773, ZNF774, ZNF775, ZNF776, ZNF777, ZNF778, ZNF780A, ZNF780B, ZNF782, ZNF783, ZNF784, ZNF785, ZNF786, ZNF787, ZNF789, ZNF79, ZNF790, ZNF791, ZNF792, ZNF793, ZNF799, ZNF8, ZNF80, ZNF800, ZNF805, ZNF808, ZNF81, ZNF813, ZNF814, ZNF816, ZNF821, ZNF823, ZNF827, ZNF83, ZNF831, ZNF836, ZNF837, ZNF84, ZNF841, ZNF844, ZNF845, ZNF846, ZNF85, ZNF852, ZNF860, ZNF865, ZNF875, ZNF878, ZNF879, ZNF880, ZNF90, ZNF91, ZNF92, ZNF93, ZNF98, ZNF99, ZNFX1, ZNRF1, ZRANB2, ZSCAN1, ZSCAN10, ZSCAN12, ZSCAN16, ZSCAN18, ZSCAN2, ZSCAN20, ZSCAN21, ZSCAN22, ZSCAN23, ZSCAN29, ZSCAN30, ZSCAN4, ZSCAN5A, ZSCAN5B, ZSCAN5C, ZXDA, ZXDB, ZXDC, ZYX, ZZZ3

Column: 13059_2016_1033_MOESM2_ESM.xlsx-Sheet1-GeneID
Genes (51): CD34, CER1, CNMD, CST1, CXCR4, DLK1, DNMT3B, EOMES, EPAS1, ERBB4, FOXA2, FOXQ1, GABRP, GATA2, GATA3, GATA4, GATA6, GDF3, GNG11, GSC, HAND1, HAPLN1, HNF4A, IFI16, IGFBP3, LEFTY1, LEFTY2, LHX1, MAP2, MAPK10, MT1X, MTUS2, MYCT1, NANOG, NODAL, PAPPA2, PAX3, PAX6, PECAM1, PMAIP1, POU5F1, PRDM14, SOX17, SOX2, SOX9, TNFSF10, TRIM55, VTCN1, ZFHX4, ZFP42, ZSCAN10

Column: 13059_2016_1033_MOESM10_ESM.xlsx-Sheet1-GeneID
Genes (29): AKAP9, ATRX, BPTF, CXCR4, EP300, GTF2E1, GTF2I, KLF8, KLHL6, MYSM1, NFE2L2, NOTCH2, OTX2, PCM1, POU2AF1, POU5F1, SMARCC2, SNAPC1, SOX17, SOX4, SPEN, TBXT, TERF1, TRIM35, ZIC2, ZNF264, ZNF273, ZNF708, ZNF93
